Paper: PMC6175542
Gene lists read by software from the paper's tables and supplementary files (Rummagene). Names were converted to human gene symbols, whatever the organism studied; row order is not kept.

Column: cmar-10-4145.nxml--Gene-pair_1
Genes (10): ACADSB, CYP1B1, ETS1, GRB10, MAP1B, MATN3, RGL2, SCG2, TCF21, WFDC1

Column: cmar-10-4145.nxml--Gene-pair_2
Genes (13): ANGPT2, FOXP3, HOOK3, ISM1, LIPE, LYPD5, MED26, R3HDML, SDHAF1, SLC25A19, SLC25A22, SLC25A28, TMEM201
